Paper: PMC10274890
Gene lists read by software from the paper's tables and supplementary files (Rummagene). Names were converted to human gene symbols, whatever the organism studied; row order is not kept.

Column: nihpp-2023.06.12.544636v1.pdf-0-Unnamed_0; NIHPP2023.06.12.544636V1-supplement-1.pdf-0-Unnamed_0
Genes (5): PPP2R5A, PPP1R9A, PPP2R5C, PPP1R14A, PPP2R5D

Column: nihpp-2023.06.12.544636v1.pdf-1-Gene_name; NIHPP2023.06.12.544636V1-supplement-1.pdf-1-Gene_name
Genes (12): PPIP5K2, PTPN21, PPM1H, SYNJ1, MTMR9, CTDSPL2, SGPP1, SSH1, MTMR12, MTM1, MTMR6, MTMR2

Column: nihpp-2023.06.12.544636v1.pdf-19-Unnamed_0; NIHPP2023.06.12.544636V1-supplement-1.pdf-19-Unnamed_0
Genes (9): AKAP1, SH2D4A, PCIF1, ZFYVE16, SLC9A1, AKAP11, EIF2AK2, PLCL1, MKI67
